Source: Rummagene, which extracts columns of genes from supplementary tables. Genes are given as human symbols even where the study used another organism, and not in the table's order.

Genes (12): AGFG1 COL10A1 DCTN2 IFIT1 IFIT2 IHH ISG20 MX1 P4HB RSAD2 SELENBP1 VCL
Column: ao5c02832_si_001.pdf-0-GENE_ID

Paper: PMC12461325
